Gene lists read by software from the paper's tables and supplementary files (Rummagene). Names were converted to human gene symbols, whatever the organism studied; row order is not kept.

Genes (16): AAK1 ATF4 BCL2 ERN1 FGF2 NCOA4 PDE4B PLXNA2 PTEN RB1CC1 SOCS1 STAT3 TNF TNFRSF1B TXNIP USP14
Column: 12035_2025_Article_4858.nxml-Table_1-Target_gene

Paper: PMC12289841
